Gene lists read by software from the paper's tables and supplementary files (Rummagene). Names were converted to human gene symbols, whatever the organism studied; row order is not kept.

Genes (44): RPS18, HSPA5, H2BC21, RPL35, NPM1, TPI1, RPL3, HNRNPA2B1, RPL6, CPS1, HRNR, COPA, DHX9, LRPPRC, KRT80, S100A6, ALB, HNRNPK, KRT1, ACTG2, KRT2, SEC61A1, YTHDF2, PDIA6, SLC25A6, ATP5F1C, GNA12, TUFM, KRT6B, RPS25, HSP90AA1, RPL4, CASP14, HSP90AB1, KPRP, KRT14, RPL14, CAT, DDX3X, ARG1, TUBB2A, EEF1G, EEF1A2, DCD
Column: mmc2.xlsx-Band_1-1-Gene_Symbol

Genes (109): FASN, RPS25, CEPT1, NOMO2, YTHDF2, DDX3X, HNRNPK, COPA, SFXN1, YBX1, TPM3, HSPA5, NPM1, VIM, PLEC, AHNAK, CLTC, DSP, AZGP1, ARG1, DDX21, RBM4B, HSP90B1, MYOF, RPL35, EEF1A2, LAMP1, ATP5F1C, TUBB4B, SLC25A1, SFPQ, PKP1, ABCA10, RPL36A, LMNA, RPL3, RPS18, PDIA3, LAMB3, TUBA1C, RPSA, RPS3, GLG1, RAN, H2BC18, SEC61A1, H2AC20, HSPD1, DHX9, UGGT2, ATP1A1, SF3B1, KRT80, PRDX1, SMC2, RPL6, SLC25A6, ALB, HSP90AA1, ANXA1, TUFM, TUBB, SMC3, CDK1, RPLP0, HSP90AB1, EPRS1, DDX17, ITGB1, RPS8, RPS4X, HRNR, RPL13, TPI1, RPL14, CAT, RPS6, LMNB1, SLC25A13, MFAP1, HNRNPAB, KRT2, EGFR, KRT1, EEF1G, JUP, L1CAM, ALDH18A1, RPL23, MYO7B, HDLBP, RPN1, H1-3, RPL4, CASP14, EEF2, TXNDC12, PDIA6, COL1A1, CPS1, RPS9, HSD17B4, FLNB, YWHAZ, NCCRP1, DNAJA1, KPRP, STT3A, LRPPRC
Column: mmc2.xlsx-Band_1-2-Gene_Symbol

Genes (45): PSMA3, KRT1, DSG1, EPRS1, HNRNPA2B1, ACTG2, PPIAL4C, YTHDF2, LMNA, PRDX1, ALDOA, RPL35, FASTKD5, SLC25A12, HSPA9, SLC25A6, KRT14, HSPA5, TAGLN2, AIFM1, SEC61A1, RPS18, EEF2, TPM3, LMNB1, RPL4, ARG1, KRT6B, KRT80, SERPINB4, TPI1, CASP14, KRT2, JUP, HNRNPK, DSP, KPRP, YBX1, HSP90AB1, TUBB4B, SLC25A3, DDX5, HSPD1, VIM, RPL13
Column: mmc2.xlsx-Band_2-1-Gene_Symbol

Genes (335): HSP90B1, VIM, ANXA1, GPD2, MCM7, SERPINA12, RPS27L, RTN3, SLC16A1, SDHA, COPA, MCM5, TPM3, MTREX, ILF3, TNFAIP2, RCC2, PVR, LRPPRC, HSP90AB1, G3BP2, AIFM1, MPP7, ABCB7, MSN, BAG3, TARS2, SBSN, ATP5MK, PSMA3, NIPBL, RPSA, PSMA2, KPNB1, CS, PSMB6, ATP5F1D, S100A9, KRT6B, ATP5F1C, EIF3B, RPL7, LGALS3BP, DDX17, HNRNPR, DARS2, ARF4, RANBP2, OGDH, RPL28, TUBB6, RPL27, GFM1, CA6, VDAC3, RPL14, VDAC1, EEF1A1, RPN2, HNRNPC, PDIA3, SERPINB7, NUP210, SFPQ, DDOST, DCD, ELANE, TAP2, CDSN, RHOT2, DHCR7, ALDOA, CST6, ZBTB20, XPOT, ALYREF, SLC25A1, SPIN4, TUFM, TGM1, VCL, EIF5AL1, CEPT1, EHD2, THNSL1, KRT1, KRT2, RPS20, ACSL3, ATP6V1A, LMNA, GNA12, PSMD3, RPL3, KIF11, HNRNPAB, VDAC2, GAPDH, TDRD5, KRT23, RPS18, S100A8, GNPAT, NUDC, IDH1, AHNAK, ARG1, MDH2, MYL6, JUP, KLK10, TAP1, CUL4B, HNRNPA2B1, NUMB, GGCX, FUBP3, YBX1, PCCA, RPS10, ALOX12B, HSPA1L, KRT14, SRSF1, KPLCE, SERPINB4, LDHA, SEC61A1, PDE12, SERPINB12, NCCRP1, FLG, EEF1G, DDX3X, RARS1, HSPA6, PDIA4, SLC2A1, RPL36A, TIMM50, CCT3, HNRNPH1, RPL35, RPL23, POF1B, CDA, TRIM29, RPS25, LBR, ATP1A1, YWHAZ, TFRC, KHDRBS1, POR, FABP5, FRG1, RPL12, PRPF19, PCK2, HSP90AA1, LYPD3, ELAVL1, ARL1, KRT19, SRP68, STRAP, SRSF7, NOMO2, TAGLN2, ALB, PCBP1, RPS12, PLEC, PRDX1, SLC30A7, EPRS1, KARS1, RBM10, RPL22L1, FLNA, HSPA5, SERPINB2, HRNR, RPL6, RPS6, PRMT5, DSC1, EMD, DSP, RPLP0, NPM1, KRT9, HSPA8, KHSRP, PDE3B, EFTUD2, ACBD3, RPL13, PITRM1, LGALS1, TRAP1, PCBP2, TUBB4B, DHX9, LACRT, PLS3, EZR, DDX5, ZNF217, FASTKD5, ABCD3, EEF1D, HEATR5B, HSPA9, G3BP1, A2ML1, CLPX, EIF3I, WDR77, KLK7, CDK1, HSD17B4, CAT, H2AZ2, PPIB, DNAJA1, HNRNPA3, KPRP, TPI1, DDX21, AGPS, NME1, ACSL1, XPO1, SLC25A10, SLC25A14, GALNT6, PRSS56, RPN1, H2BC18, PREPL, NOP56, FARSB, PTBP1, SLC25A12, PLD3, SCO2, RPL7A, UPF1, ANXA6, MKRN3, FAR1, COPB2, SLC25A11, KRT80, PFN1, NUCLEOLIN, YTHDF2, HNRNPK, RPS4X, PABPC4, RBM39, CLTC, TRMT1, ACTG2, CASP14, CPA4, PHGDH, ACADVL, AZGP1, DSG1, SERBP1, TGM3, SNRPD2, GANAB, KRT77, PSMA1, LMNB2, CALU, GTF2I, LMNB1, PCNA, NLN, NUP93, FAF1, ATP5ME, RPS8, ATP5F1A, PC, IMMT, PGAM5, AKAP3, EIF3CL, WDR26, SLC25A3, CCT8, TUBB, EIF3D, HSPB1, COXFA4, EIF4A3, PYCR1, FUS, TEX10, RPS16, RPL24, STT3A, RUVBL2, CCT6A, MIPEP, SEPTIN9, PKP1, NF2, HADHB, CKAP4, SLC7A5, CPS1, ALDH18A1, NDUFS1, TUBA1C, MMP15, H1-3, IGLL5, SLC25A13, MTO1, EEF2, FAF2, SNRNP70, RAB33B, HNRNPF, HSPD1, SLC25A5, LAMP1, DDX1, COL1A1
Column: mmc2.xlsx-Band_2-2-Gene_Symbol

Genes (178): SLC25A3, COPB2, LMNA, FLG, EEF1G, RPL6, CAT, PPIB, FASN, RPL3, HSP90B1, ATP5F1A, CALU, VDAC1, GTF2I, RUVBL2, DDX21, SLC25A13, HSP90AA1, H2BC18, HNRNPA3, KRT6B, LCN1, YWHAZ, SRPRB, RPS25, YBX1, HNRNPAB, SNRPD3, SOD1, SLC16A1, DNAJA2, TUFM, KRT77, TGM3, TPM3, XPO1, HSP90AB1, NUDC, ATP5F1C, DSP, CDK1, PHB1, NPM1, SRSF1, HSPA9, S100A9, NUBPL, NOP56, HRNR, SERPINA12, RPL13, MYL6, DCD, RPL4, RPS18, EPRS1, DDX5, RPS3, PRDX1, RPN1, TUBB, VIM, KIF11, FAR1, KRT14, TXNDC12, PCBP1, NCCRP1, RPL22L1, EEF1A1, DHX9, KRT32, DDX3X, RPS11, PFN1, ILF2, SLC25A4, RPL14, RPL28, EEF2, RPS9, RBM39, RPS16, SBSN, RPS27L, AHNAK, KRT33B, HSPD1, KRT38, RPL24, CDSN, RPL10A, H2AZ2, ALB, ACTA2, HNRNPK, TUBB4B, KRT9, HNRNPR, ABHD10, PKP1, RPS12, TACO1, RPL7A, ELANE, RPL35, MKRN3, TFAP2D, WDR91, DSC1, H1-3, RPSA, YTHDF2, TAGLN2, SLC30A7, ST6GAL2, TPI1, HNRNPA2B1, KRT81, RPL34, SFXN1, EIF3B, CALML3, KRT2, STT3A, ELAVL1, SLC25A1, KRT1, ARG1, EML5, RAB11A, HNRNPH1, NUP133, SFPQ, KPRP, DDX17, SLC25A6, ALOX12B, S100A8, POF1B, LGALS1, SELENBP1, SLC25A5, TUBA1C, PCBP2, AIFM1, CASP14, RPS6, RPL23, VDAC2, HNRNPF, MRPL46, DSG1, RPL7, DNAJA1, LGALS3BP, SLC25A10, PHGDH, NME1, CCT3, RPS20, JUP, RAN, HSPA5, PSMA3, DHRS4, RPL19, RPS4X, KRT80, DHCR7, SERPINB12, ALDOA, PSMB6, TGM1, EIF3D, COL1A1, DSG4
Column: mmc2.xlsx-Band_3-1-Gene_Symbol

Genes (278): POR, RPL4, HNRNPK, LCN1, HSP90B1, RAB32, FAR1, SLC25A1, SLC25A24, SFXN1, KRT80, HSP90AA1, YBX1, HSPA6, HNRNPR, DECR2, CCT8, ERP29, HSPA8, SLC25A20, KRT2, BST2, MLF2, PKM, ECM1, MCM7, KRT1, EIF5AL1, PSMA3, DHX15, EPRS1, PSMA8, VIM, RAN, DDX39B, SNRPD3, SETD3, CAPZB, MDH2, PYCR1, ETFB, TUBB4B, DDOST, TMED10, SBSN, DDX21, MT-CO2, H2AC20, HSPD1, U2AF2, AUH, RSU1, PGAM5, KIF22, KHDRBS1, HMGB1, SERPINB4, PSMA5, CYC1, RPL24, RPL19, SURF1, DDX3X, NUBPL, RPS12, PRDX2, NOC2L, RPS27L, KIF11, DSG1, RPN2, HDAC1, COPB2, DNAJA1, MRPL46, ILF2, XPO1, S100A11, FLNA, CHD1, CHD6, RPL22L1, SLC25A6, PIP, SRSF7, TXNDC12, STARD3NL, GSDMA, EEF1A1, GANAB, TAGLN2, SRPRB, PARP1, NME1, PSMB6, PRMT5, WDR77, CTSB, ALOX12B, PPIA, DDX17, CDK1, MRPL2, RPL7, RPL35, SEC61A1, ARG1, RPL34, SLC25A17, HNRNPA3, CSTA, MYH9, DSC3, HNRNPH1, YTHDF2, ATP5F1A, ATP1A1, LACRT, SRSF1, RPS11, LDHA, RPSA, DCTD, FLG, H2BC21, RPL7A, FAF2, SLC25A13, JUP, SPIN4, S100A6, VAPB, ABHD10, PTPN12, ACTG2, EEF1B2, VDAC2, ALDOA, AZGP1, PSMD3, SPCS3, LGALS1, COXFA4, TMEM177, TGM1, RPS20, RPS3, HNRNPF, TUBA1C, KRT28, SLC7A5, DNAJB14, RPS9, S100A7, DCD, RPN1, RPL3, RPS8, MYL6, CASP14, H1-3, GANC, TPM3, AHNAK, TUBB, PCNA, DHX9, GAPDH, RPS4X, SLC25A11, HRNR, SLC25A4, TMED1, RPS25, S100A9, RPL13, CSPG4, DDX5, KRT6B, RAB20, RPL10A, EIF4A3, PHGDH, KPRP, LMNA, SLC25A5, GNA15, TUFM, PRDX1, RPL21, RPL36A, SLC25A12, VDAC3, KLK7, PPIB, HSPA9, ATP5F1C, ANP32B, KPLCE, VPS13D, AIFM1, SFN, KRT18, VDAC1, KRT14, VAPA, SERPINB12, TECR, EIF3A, MIF, GNL3, SERPINA12, DSP, TCP1, EEF2, TNFSF9, RPS6, RBM39, LXN, ALB, HAGH, RPS19, XIRP2, YWHAZ, PHB1, SNRPA1, MRPL28, TACO1, TPI1, HSPA5, AK2, KPNB1, HNRNPA2B1, POF1B, SFXN3, LAMP1, MRPS2, ECI1, ABCB7, TUBB3, SLC25A3, KRT77, CAT, RPS18, RPL6, SLC30A7, CPS1, CCT3, PKP1, RPS16, PLEC, KRT9, PRPF19, RPL28, HSP90AB1, HNRNPAB, SF3B1, IMPA2, RPLP0, CDSN, SLC16A1, RBBP7, UPF1, RPL37A, COL1A1, PCBP2, EEF1G, RNASE7, CLTC, NUDC, DSC1, TGM3, NCCRP1, S100A8, DERL1, ACADM, RPL14, NUCLEOLIN
Column: mmc2.xlsx-Band_3-2-Gene_Symbol

Paper: PMC13577872
